Paper: PMC12079845
Gene lists read by software from the paper's tables and supplementary files (Rummagene). Names were converted to human gene symbols, whatever the organism studied; row order is not kept.

Column: 13287_2025_Article_4284.nxml-Table_1-Target_covid_receptors
Genes (8): ITGB2, ITGB1, NRP1, ITGA3, ITGA2, ITGB4, ITGB8, ACE2
